Paper: PMC3118809
Gene lists read by software from the paper's tables and supplementary files (Rummagene). Names were converted to human gene symbols, whatever the organism studied; row order is not kept.

Column: pone.0021097.s003.xls-kinase_in_array-Gene_symbol
Caption: study included exons for 440 of the 518 protein kinases in the human genome (**Table S3**)  440 protein kinase genes covered by the Nimblegen 2.1 M capture array.(XLS)  Click here for additional data file
Genes (433): ACVRL1 CDC42BPB NUAK1 PKMYT1 CDC7 ZAP70 DSTYK CDK18 GUCY2C GRK5 ACVR2B PDPK1 CDK7 TRPM6 FER FASTK SGK2 MKNK1 RPS6KA3 CSNK1G2 MAP3K6 EPHA8 RIOK1 ABL2 FLT1 PNCK CSNK1D MAP3K11 PTK2B CDK17 BRD2 CDK16 CSK PSKH1 ULK2 TTBK1 NRBP2 CAMK2D TSSK2 DYRK1A STK32C CDK14 TRIM33 LIMK2 MARK2 EPHB3 SCYL3 GSK3B PRKAA2 MAP3K15 MYLK3 TSSK4 DYRK3 MAP2K2 ABL1 MAPK3 DYRK4 RIPK1 PRKCI WNK2 MAP3K19 FLT4 OXSR1 NLK MAPK11 MYLK4 CDK20 BMPR2 IRAK4 MAP2K4 STK24 PRKCZ EPHA10 PLK2 RET PIK3R4 BLK STK25 BRSK1 CDKL5 AXL STKLD1 BTK CAMK2B STK32B RPS6KC1 RIOK2 ULK1 BMPR1A ALK TRIM24 BRAF NPR1 AKT1 SGK1 WEE1 PKN3 LMTK2 GRK7 CDK6 NEK6 BCKDK DMPK ERBB3 ERBB2 AKT2 CAMK2G MATK RPS6KL1 BCR CHEK1 JAK2 CILK1 STK4 TAF1 MST1R MAPK13 UHMK1 PDGFRB TWF2 TTN NUAK2 PRKCH SLK TESK1 TAF1L RPS6KA5 MYLK IRAK2 MAP2K5 EPHA2 YES1 CSNK1A1L AMHR2 TRIB1 IRAK1 NEK8 TAOK3 PHKG1 GUCY2D TGFBR2 PAK5 MYLK2 RNASEL PLK1 PRKD1 CDK19 SRPK2 PASK PHKG2 MLKL RIOK3 TLK1 CSNK1G1 PRKCQ NPR2 MAP3K3 FES NEK4 ARAF MAK DAPK3 RIPK3 MAP2K6 VRK1 MAPK9 DYRK2 EPHA7 TGFBR1 DDR2 IGF1R PXK PRKCB SRMS HIPK1 TTK SRPK3 ADCK2 MAPK12 TSSK3 RPS6KA2 NEK2 TAOK1 STK10 LATS1 MAP3K12 STK40 CDK12 DAPK2 SIK1 PINK1 LCK ACVR1C PDK1 MYO3A CAMK1 CDK15 PIM3 WNK4 TEK PRKG1 STRADA AURKA ACVR2A CDKL1 DCLK1 MKNK2 PAK1 MAP3K5 CDKL4 FLT3 ALPK3 INSR FGFR1 MAP3K4 CDK4 PRKCE MAP3K13 STRADB MAP3K9 RAF1 NTRK1 PAK2 NEK7 POMK ERBB4 MELK ALPK2 STK38 NRBP1 MAPK10 MAP4K2 MAP3K20 PKDCC BRD4 CLK1 GRK2 LIMK1 PDIK1L PDK2 RPS6KA4 TRIB2 CAMK1D CIT MAPK15 TWF1 PTK2 IRAK3 PTK6 PRKACB EIF2AK2 PRKG2 TNNI3K ERN2 EPHB4 LRRK2 TYRO3 TEC TAOK2 TIE1 CSNK2A2 STK36 MAPKAPK3 AURKC MAP2K1 PRKCA CSF1R PAK6 CAMKV SIK2 HSPB8 KDR AURKB CAMKK2 CLK3 CLK2 DCLK2 TNK2 PLK3 EPHB6 RIPK4 MAPK14 ATR MASTL EIF2AK1 BMX BUB1B PDGFRA SGK3 CAMK4 CAMKK1 MAP2K3 MAP3K10 ILK CDK2 MARK1 WNK1 PRKX ACVR1B CHEK2 INSRR SCYL2 COQ8B NEK9 ROR2 GRK3 PRKD2 EPHA1 MAP3K7 EPHA3 DYRK1B MAST1 NTRK3 ACVR1 ITK HASPIN PDK4 STYK1 MERTK RIPK2 ADCK5 PRKCG STK17B PIM2 STK31 PAK3 CASK VRK3 ROCK1 TRRAP CHUK MAP4K3 COQ8A CDK13 TEX14 HIPK4 TBK1 STK35 BMPR1B EGFR FRK CDC42BPG MAPK8 PTK7 TRIO PBK CDKL2 TSSK6 PDK3 AKT3 TXK HCK NTRK2 JAK3 STK33 PIM1 NEK10 ADCK1 PRKACA MOS FGFR3 PSKH2 IKBKB CDC42BPA NEK11 BMP2K MAP3K8 KALRN GRK4 FGR RPS6KB1 WNK3 CSNK1E GRK6 MAPKAPK2 TRIM28 EEF2K CDK9 LTK KIT PRKACG MAPK6 ALPK1 STK38L HIPK3 VRK2 DDR1 TP53RK FYN ROS1 CSNK2A1 CAMK1G MARK4 TLK2 WHR1 EPHA5 GUCY2F HUNK TYK2 PRKD3 PAK4 GSK3A PLK4 TRIB3 SBK1 GAK ROR1 MAPK7 RPS6KA1 EPHA4 BRD3 ATM CDK3 CLK4 PRP4K LATS2 EPHB2 CDK10 RPS6KA6 LYN FGFR4 FGFR2 SRC MAPK1 BUB1 EIF2AK3 CDK8 PRKCD STK17A BRDT SYK CSNK1G3 IKBKE

Column: pone.0021097.s002.xls-a2780_f40r3-ABCA10
Caption: Methods, between 199 to 479 genes have novel non-synonymous variants, depending on the cell-line (**Table S2**)  All novel non-synonymous variants in eight cell-lines.(XLS)  Click here for additional data file
Genes (446): DHRS7B ANKRD20A1 MRPL46 COL9A1 DCHS2 MAP3K5 POLRMT CEP112 SMARCE1 LHPP PCDHB16 OR2V2 THAP11 MED18 OR10S1 SMARCA4 EPS8L1 OR1B1 PCDH10 GPR158 EML1 RPP38 PLEKHH2 UBR1 TMTC2 OR11H12 TMEM220 COL19A1 APEX1 EHBP1 PCSK7 MTDH KRT24 ACP6 PUM3 MRAP LRRN4 CNDP1 SLC29A3 OR2AE1 HIRIP3 EPS15 SMIM43 CENPE SULT4A1 CHRNA5 QRICH2 AKAP13 ICAM5 RALGAPA1 TBX3 UBN1 SLC9A4 OR4F21 TRIP12 PRKAG3 AMBN RNPS1 MYCT1 ZNF419 MTERF3 ASAP1 BFSP1 SLC22A25 OTUD4 ZNF491 GRIN2A HRNR ZNF644 SLC2A5 ANGEL1 MYO3A PEX5 CTNS RPAIN ZNF585B MICAL1 TXNDC8 ASPSCR1 ZNF177 TBP KANK1 MYO9A CLCF1 GFI1 TMED1 ADRM1 KIR2DL1 CCDC88A ACSM2A OR51B5 TTC16 SCG2 OR4F3 TRPM6 PPFIA1 PSMF1 GOLGA3 OR10G9 ERICH6 SERINC1 ZNF860 JARID2 PEG3 RHOT2 SHC4 PES1 NRIP1 PCNT TRPM2 WDR76 OR1E2 LMO7 CDC27 ITPRID2 PIF1 ATF7IP MARVELD3 SP100 SETMAR MTHFS IL33R MS4A10 OR2C3 GIMAP4 NOP56 COL6A3 USH1G SPRR2G PKD1L1 OR5M3 DOCK2 PLXNC1 SH2D4B ZNF222 POTEC SAXO1 APOL3 CCDC102B ZSCAN18 ANKAR ZNF615 GNAO1 KRT16 AKR1C4 RPL37 VPS13C OR6K2 TTLL12 VPS13A JADE1 ZNF343 ANKS3 IRAG2 SIGLEC1 PCDH15 ZNF462 LIPJ ASNSD1 CBX2 L1TD1 KIR2DL2 GLIPR1L1 FAN1 GGH GBP7 ZNF619 MCTP2 PTEN GZMM CDC73 FBXO39 ENPP7 RRAS2 NCAPD2 DNAAF4 SLC26A3 CPNE7 CRISPLD1 WBP2NL LATS2 OR1L3 PDE4A KLF4 ZNF572 TMEM62 OR13C2 CDON CCDC78 TFAP2C NSUN4 CYP2F1 ZNF577 TAAR2 DNAH10 KIR3DL1 CBX8 KLK15 ZNF750 SREBF2 PRSS3 TFAP2D SIGLEC7 PDE4DIP CRTC3 TET1 TKT GNRH2 NCOR1 OR5D13 KIF4B NOTCH3 RRP1B CPEB2 LRAT SLTM RNF125 MRPL58 TYW1 TMEM59L OR11H1 MYL9 DEPDC1 ITGA2 UTP23 IL1A TNFRSF17 MEOX2 ITGAE MACC1 ABCA8 GTF3C3 ZNF620 VWF USP6 KRT32 GLDN TAT EPOR LRP10 CCDC82 AHNAK ZNF77 PPIG ORAI2 PTPRO HHIPL1 SERPINA1 MBD3 TMIGD2 MYH6 IFT88 ACTL9 PMP22 RHPN2 NACC1 ZCCHC7 CEACAM5 TNIP3 TAS2R7 TTC23 LRP1B OR10H2 MAX MAS1L KIAA1958 ADGRA3 PFAS PSG6 GSR DENND4C SRCAP KLHL3 CCDC30 SLC35A5 BIRC6 DIDO1 TAS1R3 MTCL1 BANP MYH4 HMMR APOBEC2 VN1R4 HEATR5B EP400 NVL C4BPA DMWD ACSM2B OR5H2 ACOT2 HRH1 CLIC6 CYP2A7 PGAM4 FLG GPR148 KRTAP10-10 CELSR3 OR4F16 TEX15 ACOT1 PGAM1 POTED ZNF701 CACNA1D GPATCH4 OR8K1 HK1 PPP2R1A HELZ2 OR1L4 NUP98 ADAM18 ZNF556 IFT140 BHLHE22 EYA2 MYBBP1A GPRC5A POTEB HIPK3 KRT28 PLA2G4F ST6GALNAC1 GARIN3 BRMS1 SAMD7 MADD ZNF493 RIBC2 HSPB8 SYTL2 ENOX1 OR4F29 OR9G1 EPHA2 DPY19L3 P4HB ANAPC11 FAM135B TRIM40 ASIC3 MAN2C1 VMO1 LINS1 SLC28A2 OR5AU1 CFTR LIMCH1 CATSPERB NOP53 MAN2B1 DKK3 PHYKPL OR10A5 SMYD1 ZNF83 SETD1A RACGAP1 DOCK8 MTERF1 DISP1 SLC6A13 GAPT RPS2 TRPM3 OR4C3 SYNE1 AP5M1 AK9 OR5AC2 BAG3 YME1L1 GTF2E1 OR4D11 SLC22A9 SLC27A2 TDRD5 FLT3 ATAD2 CEP250 CYTH4 CACNB2 NPSR1 HELB CAST SIRPG FCN2 MTHFR RFESD SARM1 ORC1 ITGAD ZNF260 EPB41L3 ZNF609 ALPK2 OR2H1 PSMG2 ZNF112 TMEM79 ARMC6 BNIP3 ATP1A1 TPSD1 NOL11 SLC26A11 KL N4BP2L2 INSL4 CCDC121 ADAMTS6 ARHGEF15 HAUS4 RAB11FIP1 ZNF544 APOBEC4 TNFRSF10B KDM1B SLC16A9 SLCO1A2 LRRC8D CNOT12 CTAGE1 SLC5A8 LRATD2 OR4D9 ZNF354A OPA3 ZNF780A SPAG6 LBP OTOP3 ZNF285 UEVLD CFAP70 OMD TMEM106C TTC39B BMP4 MTTP TYW1B SLC1A2 TUBAL3

Column: pone.0021097.s002.xls-a549_f40r3-ABCA3
Genes (252): TACC3 AQP7 RACGAP1 PRAMEF9 HIPK3 H2AC14 F12 GIT2 TIAM2 ARL3 PAK6 HS6ST3 FSTL5 ARPC1B TPTE PKD1L1 ADSS1 ARL11 OR2T27 C1D BCCIP DCPS CDRT15 PDZD8 ZNG1E PRDM7 PCDHB5 ESRRB CTNNA1 FOXD4L6 DNAH5 EPDR1 ITPRID2 RSPH1 ZNF417 OR4C3 NAMPT NMNAT1 CEP68 FLG2 ZNF22 ZAP70 VCL CBL PHLDA1 WAPL SLC6A20 PAF1 POM121C IRX1 TENT5A SAMD9L QRICH2 ZACN OR5B17 CDC50B MPP2 LILRB3 OR2W3 ZNG1F PYCR3 PCNX1 HERC2 SUSD1 OR2T2 KRTAP9-3 EMILIN2 POU5F1B SLC20A2 THAP2 RBM24 YARS1 ADAMDEC1 MC2R HYDIN RNF133 TPRX1 PLCD1 LRP1 NRIP1 PTGIR AHNAK CPVL CHSY3 SERPINB2 ARHGAP21 P4HA3 UBQLN3 PMPCB SUFU KRT37 KLF17 SLC60A1 OR11H12 TPSD1 IGFALS GPC2 NTSR1 ATAD2 PLBD1 SLC16A6 OR52H1 PRR15 SMAD3 RMDN1 CDON ST8SIA3 TRUB1 ZNF18 HSPG2 SMARCA4 NCOA4 GRM7 LAPTM4B GPR85 PCDHB6 SMO APAF1 ADAM8 PTPRN2 FOXD4L1 IP6K2 GPR151 AGTR1 SLC60A2 SCTR SIRT7 TBC1D21 MED15 MKNK1 ABTB3 HTR3C ABRAXAS2 NCEH1 GNPTAB RNF213 OR10V1 CDH5 PYHIN1 F2R KEAP1 MEGF10 BCAM APOL3 OR2T35 RYR1 ZNG1B SOWAHC TNFRSF10C KRTAP5-5 PRAMEF4 FLG KRTAP10-8 ZNF14 CUL9 HOXA11 HCLS1 FBXO4 PHF1 KLK9 ZNF749 OR4F15 OR5P2 GIMAP1 INCA1 GFAP OR9Q2 FOXD4 GLE1 MYO9A PODXL PCNT ADAMTS7 FSCN1 SPTBN1 FOXD4L3 POMK TAS2R1 ZNF710 PRAMEF15 IGHMBP2 CPNE6 ADAMTSL3 OR10A6 SIPA1 PDE4DIP OGFR LUM TCEA2 MYH2 PDHX MORN1 TSEN54 LRP2 HIP1 PLEKHG7 GRIA4 SLC39A13 ADAMTS12 FCGBP EIF3A CYP46A1 SERAC1 ZNF773 ALPK2 ZNF322 HNRNPM PLEKHG5 PFN1 ZNG1A FUS PGBD5 PLEKHH3 PLEKHM1 FMNL1 GGTLC1 LILRB2 OR11H1 KCNN3 CDC27 HLA-C RALY PCK1 TPSG1 ABCB1 BMPER ZNF16 ZNF784 ZNF135 ABCA9 EXOSC8 BLTP2 SARM1 CHST8 SLCO4C1 KCND2 MX1 KRAS TRPM2 ARHGEF18 FBN3 MUC21 ZBTB17 FLVCR1 BRD3 KCNT1 CRNKL1 ADAMTS15 TMC7 ESPNL DNAAF4 GSTM1

Column: pone.0021097.s002.xls-colo205_f40r3-ABCA4
Genes (239): PRAMEF4 SIX6 STAB1 KANK4 KCNN3 DUX4 AQP12B TTN ANKRD20A1 VPS13A PYGM PKD1L1 MTOR OR10X1 AHR HYAL1 EXO5 CHRNE MAS1L ANKRD36B NEK9 POM121 VPS13B KIF1B OR2T27 ANKHD1-EIF4EBP3 TRPC3 KCNS1 RNASEL MED15 LRIT2 KRTAP19-3 KRT37 KRT6B SV2C HTR3C SLC8A2 AQP7 TM4SF20 ASPNAT IVL SCNN1D ADAMTS14 ZDHHC11 ZNF480 CHGB TMEM132D ZNF398 KRTAP4-7 OR2T2 PCDH20 HRCT1 ELAPOR1 CLDN18 MYH8 KIAA0408 AGAP4 MEOX2 SP4 MRGPRX1 SIX2 SPTBN4 ELAVL4 CCR6 MYCBP2 PTPN14 FFAR3 CDH26 PCDHA12 LCE4A IL33R ABCG5 PAXIP1 ZNF827 TSEN54 SLC11A1 TLN2 JADE1 SPDYE5 PMS2 ALG2 ICAM5 GRK2 OR14J1 ZFHX3 ZNF687 CYRIB SLFN13 ZFYVE27 ZNF585B KCNE2 FAT4 ACSBG1 MORN1 ABR DCP1B RACGAP1 SLC6A11 DTX2 HELZ2 SACS ABCB6 THBD PRAMEF15 STAG3 AHNAK BCAR1 SARM1 RGS11 USP36 OR2L13 UST STX11 EVPL EPHA8 PAX3 LRP4 FRG2C MGAT4B TBL3 KCNQ3 HAS3 CYP2F1 TRIM43 SH3TC1 SNAPC4 SIGLEC12 TRIP12 PCDHB16 CIDEA PSG2 CHIT1 CCDC88A EP400 MTMR6 PGLYRP4 ELP2 GHDC ACRBP PRKRA AQP11 TAOK2 ZNF671 ZSWIM4 FMNL1 UBR4 ESCO2 SLX4 EIF2B4 ZNF77 ANKHD1 MYBBP1A GSDMB AKR7L ACSF3 DDX31 TG PRAMEF1 SETDB1 LAD1 AQP12A LMO7 ACTRT2 SYNE1 ZNF609 NDFIP2 TENT5A CD8B OR2T8 USH2A CD84 KLF17 OR4C3 TRAF3IP3 PRRG2 SPATS1 AHCTF1 KIF18A PRAMEF9 EPHA2 PYGB FOXP2 IGFLR1 ZNF790 DNMT3B CLN5 LRRK2 CTNS KMT5B ACTL6B NTRK2 CTNNA3 IPO11 FBXO48 GBP3 CRIP1 PDE1C PI16 CLEC1A ADAM20 SPDYE1 FOXD4 ITPRID1 ASTN2 POM121C PDGFC FCGBP CCDC157 ZNF536 TUBGCP5 NSFL1C HOXC4 CTBP2 UGT2B7 SALL4 PCDHB15 KANK2 PHOSPHO1 NADK SLC5A9 OR2T35 ZNF804A PCSK4 RBM12 OR9G1 DNAH5 CST9 RPP40 KCNJ12 SLC35E2B FAHD2B SLC22A4 LAMA5 ZNF518B AFF4 ZBTB7C ZNF540 IKZF3 AGAP5

Column: pone.0021097.s002.xls-gtl16_f40r3-AARS
Genes (333): MED15 L3MBTL4 TACC3 MUC17 OR10A7 KRT32 OR6K2 EME1 SARM1 ERAP2 SIRPA ZNG1F ATP2A1 FIBIN SAE1 DMAP1 ARID2 AATF VCAN TMTC3 DSG1 OR11H1 OR1L3 ZNF107 CDC27 CHSY3 GPSM1 OR4C3 PPP1R26 GPR162 RFX4 SLC22A5 EIF3M USP13 SORCS3 TNFRSF10C ATF1 CYP51A1 BRCA1 B4GALNT3 KIR2DL1 SLC39A10 IFNL2 PRRC2C PRPSAP1 CHDH SAMD8 RGPD5 SLC38A7 GAPVD1 RANBP2 POTEB GCK LIMS1 TMT1B MYH6 CPS1 TYW1 PSME4 CCDC83 PPL OR4K17 FZD7 TMEM61 RGPD3 LTF ACSM2B FLG COL4A1 CENPB ABCA10 TUBB1 JPH1 FAM135B SLC2A6 SPDYE1 FLG2 MYBBP1A RGPD4 PFN1 STING1 NSRP1 LGALS9B GBP4 PAPPA PLCL2 ACSL3 SLC38A11 LRRC4C BDKRB2 BMS1 KRT7 ZNF7 CDSN OR5W2 ZBED8L KIR3DL2 BRPF1 SPP2 MIB1 B3GAT3 LDLRAD3 ZNF385B LYZL1 TRPV3 TSEN54 ZFYVE16 PKHD1 OGFR NUP205 RFC4 TLR6 ANKRD34B ZBED5 CTSW PDE3B PRX NICN1 PSMC4 WDR49 PCDHAC1 CCNL2 FANCA ROBO4 OR2T3 TAAR2 RHOT2 AHNAK TDRD6 CIDEB RALGDS LIG4 TOGARAM1 FAM161B PGAM4 SRRM2 ONECUT1 DNAH12 ABCG8 TMEM86B GPR37L1 NOTCH2 TM4SF20 SDK1 CTBP2 EXO5 NLRP8 CH25H COL8A2 ZNF621 GARIN4 TAS2R20 TFAP2D DENND1B ZNF543 LAX1 PLSCR2 GFOD2 OR11H12 TREML1 GIMAP8 CHD6 KIR2DS4 RNF212 PCDHGC4 SPDYE5 ANKRD36B WWC1 LYZL2 SCRG1 PARS2 ZNG1A ZFHX3 PGAM2 PI16 MYOCD ATP2B1 DAB2IP BLID SHANK2 MAP3K4 DHRS1 CEACAM5 LGALS9C OR56B1 ZBTB49 TERF2IP GANAB ARHGAP28 DGCR2 CD22 SERHL2 EDEM1 VANGL2 OR5D18 CHPF2 BLTP2 PAEP CCDC102B CCR9 CPEB2 NID2 HLA-DPA1 TAS2R50 GIMAP7 FAM177A1 TECPR2 PRSS23 CAPN10 TACC2 DDIT4L CEMIP2 KIAA0319 NTN4 ZNF93 RD3 SLC25A32 RPL27A F13A1 CHRNB1 IFNL3 REEP6 EGFR KRT6A OSBPL3 ZBED4 ESCO2 POTEC TYW1B POTED MUC7 MTMR7 SNAP29 KCNJ12 PLA2G4F PLXDC1 HNRNPL TCHHL1 KRT37 PKD2L1 DNAH2 PCDHA8 MYH8 VASP CPQ ADAM17 ERMAP PDIA6 EPDR1 SLC2A7 PSKH2 TTC14 NAA38 LILRA3 TMC2 CELSR2 FOCAD CLEC5A PTPRS NIBAN2 HNRNPCL1 PABPC3 BTNL2 ABCC6 TTC3 DNAI2 OGDHL MKI67 OR2T34 ZNF14 ZNG1E ADCY4 KLHL17 RAB11FIP1 CRYGN GIGYF1 CR2 PGAM1 SETD2 STK31 MMEL1 ARHGEF11 KIR2DL2 CSMD3 ZNG1B SAXO1 DMXL1 PCDHB4 ATG10 ACTL9 IL20RA SLFN13 ZKSCAN5 LIMS3 THBS1 PSG6 HLA-DQA2 GPR12 PILRB OR4K5 KRTAP9-3 CDH24 DDX31 M6PR LRRTM1 OR51I1 ODF1 KRTAP27-1 AKAP6 ARCN1 RACGAP1 AUTS2 SAMD4A HYAL1 ALDH1L1 ADAMTS5 DNAJC5B ABCB9 MEOX2 UQCRC2 FOXR1 KAT6B KLHL24 ADAM15 PCDHA7 RIC8A ACSM2A COL6A3 KRTAP10-10 H1-3 DHX32 NLRC5 TDRD5

Column: pone.0021097.s002.xls-nci-h661_f40r3-AASDH
Genes (391): PPP2R1B OR2L13 CDC14A DNAJB11 TRPM3 KLHL42 TIAM1 NRXN3 PIK3C2B PHF12 CACNA2D2 PLEKHG4 ASH1L NLRP14 KRTAP11-1 DIS3L ZNF616 ELAPOR1 MRPL9 USP16 OR2T3 SFSWAP HDGFL1 GDF7 SPCS1 TRPC3 TEX15 ATR GPR142 OR8U3 MED15 PLEKHG5 PCDHB9 DSCAML1 ESRRB ERCC2 ZNF687 NLRP3 NTRK2 HLA-DQA1 STK33 CYP2A7 TSSK4 SSH1 ACOX2 GPR63 KBTBD8 PCDHB13 PTPN5 CDH2 FANCC MNDA KLF17 PCDH8 UNC79 TM6SF1 KRT33A NALCN TSPOAP1 MFHAS1 MCC PYROXD1 IRAK3 TRPV6 CDYL TCF4 SLC7A8 ADAMTS19 TMEM156 UBE2O TNFRSF18 SELPLG AQP7 LRIG1 ISLR2 TMPRSS3 MEOX2 IFNA6 TEKTL1 POLR2J2 RFX6 RNASE3 RXFP3 RFPL3 PCDHGA12 STC1 SLC8A2 ZNF503 ACOT1 ENPP7 HRNR SARM1 CSMD3 BAG6 DNER ZNF683 CCP110 POLE EHBP1 LARS1 TRIO INCA1 KRT85 THSD1 ZNF717 CEP250 PRUNE1 FAM187B REG1A KIR3DL1 SIRT2 PDE1B IFI16 JAK3 GDNF HOXB1 ITGA9 USP39 DSP SPDYE1 CDC16 GPR85 ABTB3 DUSP14 THAP2 BCAN OR52E6 BRCA2 ATXN1 LAMC3 PACRG APOA4 EDN2 IPO7 KRT9 FAT4 PLXNA2 CES1 RNF215 STAB1 ACP7 SPOCK3 SHANK2 ADGRL2 ZNF705D TGM2 LAMA1 TRPC4 PDZRN3 VIP GASK1B CD34 ORC5 KLHL36 IBTK TTC33 COL1A2 ACTRT2 BRD1 OR4C3 CEP57 TEC IFNW1 SELP TG MYH13 KANSL1 ADGRG1 CAMKV PAXIP1 PDP2 PRIMPOL CMTR2 TP53 BMP5 KCNH7 GPR137 ARSG SOX6 SLC16A6 COL5A1 ADCYAP1R1 DNAH3 KRT76 ADGRG3 LRIT2 ATP2B2 KRT74 GNRH2 OIP5 FANCM ZFP14 ZFP28 SIGLEC12 KATNIP ELAVL4 KRTAP5-5 DEFB108B TGM3 SEMA5A LRRC14 TPH2 OR2C3 TENT5A ACCS IQCN CYFIP1 SLC35E2B EGF PTPN11 NT5C1B CCDC7 OR52K2 MCM7 RTN3 JMJD4 ACADVL TARS1 OR4C46 OR6C75 MTG2 KAT6A KCNB2 SPDYE5 IRX5 CCDC157 PLXNA1 PLEKHA7 SYNE1 H6PD TMED6 NTNG1 BRINP3 STRIP1 DNAH6 ACSL6 TLR3 ZNF280B SIK1 PLCB1 OR9G1 PTPRC ABCC11 SIPA1L3 ZNF763 BLTP2 LCT PAK6 PCDH20 FMO2 ZNF658 TET2 VPS26A POLR2J3 ZC3H11A ALDH1A1 ROS1 ACSM5 CD226 MBOAT7 TECRL FOXP2 OR4F6 OR4C11 ZNF384 MYPN OR4P4 KRTAP4-12 TIPIN PRG4 ANO5 OCA2 OPN4 OR1L6 MAP3K20 ACTR3B KRTAP5-1 DHRS12 ACOT2 BAZ1B EFCAB3 OAS1 GBA2 NFASC IL33R G6PC2 OR5D16 ADAMTS13 CD6 RHAG PYHIN1 RSPH4A RHPN2 FBXW5 CDHR5 RACGAP1 NEUROD6 MPRIP KDM1A FCGBP LRRC3 SLC26A8 ANO4 AGBL2 ZCCHC17 USH1C EIF2B4 CNN2 SMARCA2 TLCD3B SAAL1 OR4K1 ADAMTS18 PTCHD3 B3GAT3 BPTF RPH3AL OR2W3 LAMB4 FITM2 CILK1 MYO6 RNPEP ZNF705A WDR89 SPATA19 POGZ ARHGEF3 PPP6R3 ARHGAP22 SIM1 CTBP2 CALN1 SP9 NDST3 POM121C MKI67 PDE4B OR4C15 MC2R ADM TJAP1 ADAM19 PTPRN2 KRT75 LRRK2 ASCL1 ZNF560 REG3A PDE3A GFRAL DMBX1 LNX1 VIL1 GOT2 PKHD1 NPNT ZNF302 GPR148 SLC26A5 PKD1 KLHL12 LDB2 CYP2R1 TRIM60 PLEKHM1 GCDH SLC25A23 PCTP CCDC9 DRC2 CFAP70 OSBPL3 OR6S1 LAMA5 COL19A1 SLC39A12 AMPH PPFIA1 OPTC NLRP11 ZNF485 COL11A2 RPS8 FFAR3 TAS2R38 VPS41 WLS ASTN2 OR2T34 WNT2B

Column: pone.0021097.s002.xls-mda-mb468_f40r3-AARS2
Genes (336): TTLL4 ZNF474 KIF9 WDR49 EPSTI1 H4C4 PKHD1 MACF1 MDN1 RNF123 TARS3 SH3BP4 LCLAT1 CPA5 STON1 IQUB CDC27 GEMIN5 DKK3 PACS1 SERINC2 ITGAD OR10S1 CYP4A11 OR2M4 HMOX2 IL24 SAXO2 WDR89 OR8J3 H2BC18 GALNT5 OR2T2 CCDC102B OLFML2B MANEA GOLGA4 TLR2 CATSPER1 MMP21 BRD8 UBR4 GLDN MCCD1 VAV3 LANCL2 ABCA10 SLC2A13 RSPH10B OTOP2 AKAP13 ENPP1 CAMK4 GEN1 CABYR ANKRD12 VPS13D TMEM202 OR51B6 MYEOV ACOX2 MYOM2 FRG2C CTBP2 PLEKHG4B FASTKD2 ELL3 PHF3 MYO1E RALGAPA1 KCNJ12 AHNAK OR2T8 NOL11 SFXN2 ST6GAL1 NAT2 ANGPTL5 RACGAP1 UBR1 KIF27 CIP2A DSP SAXO1 ASGR2 TMEM8B TAS1R3 OR5M3 RASGEF1B TMT1B ANK2 FAM8A1 TCP11 COG3 OR5P2 PSD2 OR13C8 ZC3H7A SPEN CCDC82 MOG CACNA1D NUP160 ADAD2 LAMA2 NCKAP1L TTYH3 HRCT1 OR2W3 CLEC4F OR4K2 KRT77 MMADHC TRIM34 APLF PYROXD1 CDON SERGEF GPRC6A SLAMF1 ADAM21 ADCK2 EFHB GLB1L2 ZP4 MIGA1 HLA-DPA1 POP1 CATSPER2 ACSF3 ALKBH1 PLAAT2 PLA2R1 STAB2 DDR2 OR52R1 QRFPR EPS8 RBP3 FAN1 EHHADH DSEL SGCE PABIR1 KRABD2 SAMD7 WDR64 RLN1 NAALADL1 SPARC FOXR1 CEP192 SLC16A14 PEX1 ITM2C NBPF14 RNF213 REV3L BLTP3B GBA2 SLC29A3 OR51A2 LGR6 PIK3C2B MICALL2 OR4C3 RNF181 KRT83 RIF1 PLAG1 MYEF2 OR2T35 CCNO FARSB SPDYE5 RIPK3 DPPA3 AKAP11 KIF23 CORIN CCT8L2 TIMD4 PLB1 IFNA10 PABPC3 SPDYE1 SLC4A5 BLM CLCA1 SNX31 EGFLAM LAMA1 ABCB5 PSD RSPH10B2 ZNF655 SEMA6D SYNE1 MAP4K3 PHC1 OR13C9 NABP1 ATXN3 TGFBR3 NKAPL CSNK1G1 GSR KLHL32 KRTAP5-7 OR51A4 UTRN HOOK1 NVL TRIM6-TRIM34 MGAT1 ITGB4 ICE2 ABCC10 SKAP2 GATA4 SASH1 LRRFIP2 REV1 FLG DNAH10 OR4D11 SEMA3G KIF4B IL12RB2 SUMF2 CEP126 AMBN CDKL2 WNT16 CLCN6 CSMD2 OR5D14 CEP350 OR5H6 ZBTB39 SLC52A2 OR6C76 CHAT MRGPRX4 ARHGAP22 OR13G1 LETMD1 OR52H1 IFIT5 DNAJC6 NTN4 SLC26A9 OR5K4 SLC3A2 SGMS1 ME1 RAB27B DOLK NUP88 FOCAD MED12L CDH24 RSF1 SLC30A2 FYCO1 SDK1 EHMT1 SHLD2 TPSD1 ADAMTS12 FOXP2 GNL3 ZNRD2 RTP4 BAG1 CACNG5 SMUG1 AGA USH2A TAP2 PLAAT5 MMP15 TMPRSS11F AQP7 OR4L1 OR4C46 NUP98 PRSS35 L1TD1 ABCF2 PEX5 IL33R PRDM1 USP30 MRPL46 CCL4 ARHGEF17 DST RPP14 TDRD5 ANKRD36B DNAH5 PRKRA CCDC87 TBX18 HYDIN ALPP POFUT3 DNAI3 TEKT4 DVL1 ATP5F1C MAK16 HTR6 TAS1R2 SLCO1C1 CMTM1 NBAS ZNF510 TNFRSF19 DNAH8 GPRC5C TYSND1 RREB1 CDH5 RELN SMG6 LEAP2 PABPC4 GAK GJB3 FCRL3 YME1L1 SFTPD ORM2 SLC34A1

Column: pone.0021097.s002.xls-pc3_f40r3-AARS
Genes (192): SCARF1 FLVCR1 OR5M3 CARS1 CEP68 HRNR CUBN SPDYE5 PRAMEF9 MACF1 APBA2 OR10A7 DENND2C ASTN1 SNAPC4 DMTF1 LAMB4 DAPK2 PIK3IP1 OR10AG1 ZACN PPRC1 COL6A3 TSEN54 NGEF DEPDC4 TMC2 ARSG OR2T35 TOP3A KIR2DL2 CCDC87 RGPD4 MSS51 CNOT12 RYR1 TMEM38B ULK1 EFHB GPR148 SPDYE1 SORBS1 PKDREJ KDM4A NMBR RTKN2 TPSG1 OR51T1 MTHFS SPTBN1 GTF2H3 MAGI3 ADCY1 RGPD3 CLEC4M TOMM70 ADAMTS5 PPP6R3 OR4S2 ZNF280B OR52N2 EPAS1 C1S GPC6 RFLNA ANKAR ETNK1 LAMA2 FCER1A LGALS9B CEP55 LIMS1 TBC1D16 RELN CASS4 RGPD5 OR4K15 RPAP1 USP7 HRCT1 TMCO2 RBM47 ASCC1 TFPT NSMAF MFSD11 PRAMEF4 GBP3 PRAMEF15 ABCD2 ARAP2 LETM2 ZNF235 KCNAB3 ZNF649 TM4SF20 AHNAK NUDT1 JMJD7-PLA2G4B CHD2 OR2A7 SLC6A19 ABCA8 CRB1 SLC16A7 THAP2 INCA1 CATSPER4 ARMC10 NXF1 ZNF284 ZFYVE26 TNFRSF10C COL19A1 OR2T2 C6 HOXC4 ZNF528 OR2A4 CXCR2 ANKRD33 CPB1 OR2T33 PRKRA LGALS9C CD8B TECPR2 GBP4 CYP2A7 ZNF462 OR5P2 COG1 PCDHAC1 OR4C3 TRRAP PLA2G4B PGAM5 PRX EEFSEC PKP3 PRKCA BCR HIF1A CCDC106 OR8I2 OR4C16 ADGRF1 LILRA2 NMRAL1 GLI3 KIR2DL1 SYTL3 LAMA3 SETBP1 HCLS1 ZNF256 ZNF677 FBXW12 ANKRD17 FMNL1 VN1R4 PKD1 TYRO3 CARD16 AP1B1 CSDE1 OR2T12 LIMS3 NKD2 ERG TRAPPC8 BAAT RDH8 OR4C15 ZNF25 IL33R OR5F1 MGAT5B ZNF804A STARD5 SUMF2 FSTL5 MDN1 SURF1 CFAP65 ARHGEF2 PTPRZ1 NADK STRN FLRT2 SYT9 OR9G1

Column: pone.0021097.s002.xls-rd1_f40r3-ABCA10
Genes (281): GUCY1A1 AMBN KIF1B ZNF804B PLEKHH2 CIP2A LZTS2 HLA-DPB1 SYT10 RGPD5 OR1N2 DIP2C BLTP2 WBP1 IQSEC3 PIDD1 GLOD4 DHRS12 ASPHD1 GLDN ZNF474 LAD1 NOMO2 LYST ZWILCH OR2C3 SIAE GAPVD1 HCLS1 BTNL8 GRHL3 GFRAL MANEA INVS RDH8 DSG3 RP9 MUC21 CGN KLHDC8A CYP2A7 BCAN GRIN3B AMZ1 NTMT1 DPP7 BMP1 CAVIN1 ISG15 ITGA3 GIGYF2 ZFYVE26 CHL1 TMED4 OGFR ZNF324B LRRC10 TP53 HLA-DPA1 MED27 CASP5 KPNA6 ZIM2 CDON CALCA OR2T4 FBXW8 SAMD4A CEP68 MYT1 FBXW5 GPR156 OOSP2 ADGRA2 CBY2 PLCH1 OR51I1 MACF1 PSMD9 AGAP6 ITPKC ZNF616 SLX4 CSMD2 NPTX1 SYNC FMNL1 EPDR1 ACTN4 KIR2DL3 CSDE1 PIGO OR4A47 ECE2 CNTN3 JARID2 KMO FCGRT MKI67 ZNF302 POM121C FRG2C INSR ZNF638 H6PD ATP8B4 MS4A2 GRHPR SARM1 SPATA21 NOMO1 PDE6A ATP13A1 MAGEF1 QRFPR PEAR1 MOB3C ACSL3 NEMF WSCD1 OR51B6 RETREG2 HELZ2 FCGBP TG DHRS2 DHRS11 FAM171A1 KCNJ12 KRTAP9-3 NCAPD3 DNAH3 CYB5D2 OXCT2 GRP ITGA8 ACP4 KCNN3 OR2T33 BSN UGT2B7 LDLR ZCCHC17 STK33 SLC6A18 SH3PXD2B OTOP2 AGAP5 CD200 CLIC5 PLEKHH3 ITIH4 NOMO3 MEOX2 TCF15 TLN1 SLFN11 MAMDC2 OR2T12 SPDYE5 GCOM1 SERTAD3 SPDYE1 ADCY8 DUX4 ZC3HAV1 TDRD6 OR2T29 DUOX1 GJB4 SLC35A5 ANKRD27 AHDC1 KIF19 GLYAT IQCF2 KIR2DL2 MCCC2 RNF25 ZNF248 ZNF280D THTPA ERP27 ZBTB11 CFAP65 DNAH5 ARRDC3 GARRE1 PTPN18 SMARCA2 TRIM60 PCSK7 DNASE1 DMXL1 TCTN2 OR9G1 SETX AGAP4 CRYBG2 OR4K15 RGPD4 ANKRD33 PCDHGA3 TTLL4 KRTAP6-1 SLC35E2B CNNM2 KRT28 IGSF3 ZNF384 OR2T34 KIR2DS4 PTK2B AKR7L UPF2 ZFAND3 CYB5R4 PTF1A ZBTB21 EFCAB6 OR2T3 PIK3R2 TOX CATSPER3 CPVL CDC27 KRT20 PKD1 CD8B KIR2DL1 SCFD2 PHKG1 FCER2 CENPQ OR8S1 OR4D2 SYNE1 AGPAT2 RACGAP1 GEN1 RGPD3 BIN2 SLC5A8 EXO1 SLC2A11 ADAM28 POU2F1 FOXP1 HRNR TSFM CEP97 OIT3 KRT37 NPSR1 CHRNA2 ZNF366 SLC15A3 KRTAP10-8 ATG4D PLEKHG5 HSPG2 NXF1 MAGI2 CCT8L2 OR2T5 NBN FAM178B JSRP1 CPN2 PHGDH LAMA5 SAAL1 PCDHB16 DSP CLSTN2 CYP4X1 SYT6 SSTR5 FOXK2 MYLK3 EP400
